Gene lists read by software from the paper's tables and supplementary files (Rummagene). Names were converted to human gene symbols, whatever the organism studied; row order is not kept.

Genes (733): ZMYM3, ATR, PRMT8, FBRS, GTF2I, NCOA1, TLK1, PRMT5, ZNF687, PBRM1, SETD1B, PRKDC, NOC2L, PCNA, CHUK, ZNF516, CTCF, SETDB1, CHD5, ZNF217, PADI4, MSL1, ASH1L, CDK5, ELP2, NCOR2, TDRKH, USP3, PHC2, PRDM16, HAT1, FOXP4, HMGN1, ATF7IP, TRIM33, ELP3, ASXL2, RNF168, HIRA, PKM, SSRP1, SUV39H2, INO80B, TAF9, MECP2, BCOR, EID2B, ATN1, EHMT2, FOXP1, TAF6L, SMYD1, SFMBT2, KDM2A, BAHD1, NCOA6, BRD2, ATXN7L3, HIRIP3, ARRB1, TAF5, DAPK3, PRMT1, CBX8, AR, HMGB1, SAP30, GFI1, PCGF5, PRKAA2, MLLT6, EXOSC8, HDAC8, GTF3C4, WAC, UBE2E1, DPPA3, BRWD3, SETDB2, SIRT6, YWHAE, PRMT9, CDY2A, MGA, SMARCC1, ACTR8, KDM4D, IKZF1, PRDM9, CHD1L, SFPQ, CHD4, EXOSC7, BRD7, INO80, RAG1, RAG2, KMT2D, TP53BP1, BAP1, POLE3, SAP30L, SNAI2, KDM6B, SUDS3, KDM4A, CUL4A, EP300, CBX7, PHF2, UBR5, BARD1, KDM3A, ADNP, DR1, ATF2, ZBTB33, SMARCAL1, VRK1, RING1, PHF12, KDM8, HASPIN, GFI1B, ZNF592, DPF3, RYBP, SENP3, TADA1, ATAD2B, MEAF6, REST, GADD45G, SIN3A, NSD1, BRMS1L, WDR5, APOBEC3C, EXOSC9, KMT5C, TRIM16, ARID4A, MRGBP, CHD8, YAP1, EID1, SPEN, JDP2, NIPBL, BANP, SCMH1, TAF10, PCGF1, SMYD3, PRMT7, MAPKAPK3, ASF1B, BRWD1, HDAC4, MYSM1, A1CF, NPM2, SATB2, JMJD1C, HDGF, BPTF, TDG, MSH6, TDRD3, TRRAP, BMI1, LAS1L, UBR7, PPP2CA, KDM7A, CDK1, TLE1, PPP4R3B, PCGF6, HDAC5, CHD6, UBR2, HDAC7, BRMS1, KMT2E, CTBP1, TONSL, USP17L2, JAK2, ZHX1, CHTOP, NSD2, RUVBL2, ENY2, DZIP3, DNMT3B, CHD3, RUVBL1, YEATS2, ING5, DDX21, TNP2, DNTTIP2, CUL5, MCRS1, PARP2, UBE2D1, UHRF2, FOXO1, MACROH2A1, AURKA, ARID1B, SYNCRIP, EYA2, ELP4, WSB2, PRPF31, KDM4E, DNMT3L, SMARCE1, UBN1, UBE2N, ELP5, KDM5B, UIMC1, TAF4, BRD3, CUL1, SRSF3, NAA60, NPM1, UTY, KANSL1, GADD45B, SETD3, ANP32A, HELLS, SF3B1, ATXN7, PHF10, H3-3A, CBX3, ACTR5, RAI1, PRKAB1, ERCC6, SS18L1, APOBEC3F, PPARGC1A, HDAC6, PRDM4, ACTR3B, SIRT7, CUL3, SUZ12, KAT7, TEAD1, SP100, NSD3, HCFC2, PRR14, PARG, RAD54L, APOBEC3D, HDAC11, PDP1, HMG20A, PHF1, RCC1, SMARCB1, TADA2A, ZMYND11, DND1, DMAP1, DNMT1, KDM3B, PAK2, ZRANB3, CBX1, USP7, SETD7, CHEK1, HLTF, DPY30, CHD2, LRWD1, DPF1, SUPT6H, SUPT16H, SETD6, ACTL6A, ALKBH1, PRMT2, UBE2A, TAF8, HSPA1A, MBD6, AEBP2, EP400, RMI1, UBE2T, TOP2B, MBD5, KAT8, TET2, DNAJC2, CLOCK, HDAC2, HJURP, CHAF1A, SGF29, KDM1A, SPOP, NBN, BAZ2A, SMARCA2, ZNF541, SMARCA4, NEK9, BRPF3, DDB1, TLK2, ING1, ABRAXAS2, EID2, ASXL1, EZH2, DAXX, H2AX, JADE3, PBK, MSL2, PADI3, KAT2A, PPP4R2, MOV10, NCOA2, CUL4B, SRSF1, MAP3K7, JARID2, CTR9, UBE2B, KDM4C, ARID1A, CTBP2, HDAC9, BRCA2, NFRKB, TAF1, POGZ, NPAS2, MBD1, CXXC1, SP1, BRD8, PHF19, TEX10, MYO1C, SIRT2, HDGFL2, ASH2L, SUPT7L, SHPRH, SMARCD2, KMT5A, ATAD2, TAF6, SETD5, KDM5D, INO80C, SCML4, HMGN2, KEAP1, ZBTB16, PPP4C, PRDM11, PARP1, L3MBTL2, CBX5, USP46, BUB1, JADE2, PCGF3, USP11, CDY1, GLYR1, CBX6, MST1, SRCAP, MORF4L2, RPS6KA4, E2F6, PIWIL4, APOBEC3G, BRD4, PADI2, GATAD1, YWHAB, MACROH2A2, EPC2, SET, NUCLEOLIN, CIT, MTA3, PRKCB, DNMT3A, HMGN4, PRKAG3, PADI1, RCOR1, SAP130, CDK17, TAF12, TAF3, CDK2, RAD54B, EYA1, ING3, PRKAB2, ZNF711, SMARCA1, RSF1, IKZF3, HMGN3, CDY1B, SFMBT1, ZGPAT, BRPF1, LBR, SETMAR, CRB2, SAFB, L3MBTL3, KAT6A, BAZ1A, BABAM1, PAGR1, USP21, APEX1, TAF2, RBBP7, RPS6KA3, EXOSC6, KMT2B, PKN1, PRDM8, USP15, TADA3, ARID2, SUV39H1, CLNS1A, VDR, EXOSC4, HCFC1, ZFP57, ZMYND8, HLCS, L3MBTL1, YEATS4, OGT, PRDM2, PRDM1, NAT10, PRKAA1, PELP1, BRCC3, TEAD3, RBX1, EZH1, BRDT, ACTR6, PHF21A, VPS72, ERG, PPM1G, RRP8, TBL1XR1, ZZZ3, CHRAC1, GATAD2B, CDYL2, NAP1L2, PHF20, APOBEC3A, EXOSC2, HMG20B, ING4, PRDM13, NAP1L4, MAX, AURKB, BAZ1B, RNF2, MAZ, H3-3B, MSL3, PHC1, KANSL3, JMJD6, CREBBP, TOP2A, EPC1, CHD9, RPS6KA5, FOXP2, TLE2, CBX2, RBBP5, H2AZ1, ANP32E, ATM, SMARCC2, ABRAXAS1, LEO1, ELP6, HR, PRKAG2, ATRX, MDC1, AIRE, IDH2, CDY2B, KMT2C, KDM4B, ACTL6B, SS18L2, CTCFL, TFPT, RLIM, HINFP, DTX3L, KAT2B, FBL, SETD2, CBX4, SIN3B, JADE1, NCOR1, DEK, YAF2, SAP25, WDR77, USP36, ASF1A, PSIP1, YY1, KDM1B, TRIM28, SUPT3H, KDM2B, DPF2, EYA3, SKP1, MORF4L1, APBB1, RARA, RIOX2, KAT6B, SMARCAD1, CDYL, TET3, NEK6, CSNK2A1, PHC3, CENPA, SLF1, SIRT1, HSPA1B, TLE4, RBBP4, SMARCD3, HMGN5, TEAD4, EMSY, KMT5B, FOXA1, PHIP, HDAC3, INO80D, BRCA1, MEN1, UBE2D3, UCHL5, TSSK6, PRKCA, EHMT1, EXOSC3, BCORL1, L3MBTL4, TAF9B, PHF13, PRDM7, PPP4R3A, PRDM14, IDH1, GATAD2A, MBD4, TYW5, USP49, APOBEC3H, BRD9, PRDM5, ZCWPW1, NAP1L1, MYBBP1A, TADA2B, RAD54L2, MLLT1, NSL1, RB1, ANP32B, MBTD1, CUL2, SETD1A, NASP, BABAM2, CHD7, PARP3, MTA2, HUWE1, TTK, FBRSL1, ING2, RAD51, HDAC10, CDK7, KDM5A, DOT1L, APOBEC3B, MTF2, PHF20L1, ERBB4, MASTL, PHF8, SMYD4, USP22, SMARCA5, BRD1, CDK9, ZMYM2, CDK3, PAXIP1, ACTB, RCOR3, AURKC, YWHAZ, TET1, KMT2A, SENP1, MBIP, HP1BP3, SAP18, TRIM27, APOBEC2, ZNHIT1, APOBEC1, NFYC, CHD1, PCGF2, TFDP1, EED, HDAC1, TAF7, GADD45A, SP140, TP53, NFYB, KANSL2, PAF1, GSE1, CECR2, PRMT6, SATB1, UHRF1, TAF1L, HIF1AN, PRKCD, WDR82, AICDA, CDC73, FOXP3, ELP1, TNP1, USP12, RNF8, PRKAG1, PRDM6, USP16, EYA4, CDC6, USP44, SMYD2, KDM5C, UBE2H, RNF20, INO80E, SMARCD1, BAZ2B, PRDM12, MTA1, OGA, EXOSC5, ZNF532, RIOX1, CHAF1B, TDRD7, ZBTB7C, NCOA3, SCML2, CARM1, ARID4B, MBD3, RNF40, PHF14, BACC1, TAF5L, BMAL1, ASXL3, SF3B3, MLLT10, MPHOSPH8, KAT5, DDX50, TEAD2, STK4, EXOSC1, TRIM24, CENPC, MBD2, DDB2, KDM6A, DNAJC1
Column: NIHMS2132738-supplement-2.xlsx-Supplemental-Table1_Epigenetic-Gene; NIHMS2132738-supplement-3.xlsx-Supplemental-Table2_RRA-id; NIHMS2132738-supplement-3.xlsx-Supplemental-Table2_grna_counts-Gene; NIHMS2132738-supplement-3.xlsx-Supplemental-Table2_drug_RRA-id; NIHMS2132738-supplement-3.xlsx-Supplemental-Table2_drug_counts-Gene

Genes (737): SS18L2, SRSF1, ASXL2, MPHOSPH8, HDAC11, SETDB1, ACTR6, PHF12, HIF1AN, PAF1, DPPA3, CTR9, ARID4A, DNAJC2, CDK2, RCOR3, EXOSC8, SIRT2, MTA3, MACROH2A2, TAF1L, ACTR3B, NIPBL, EYA3, FBRSL1, CHD9, STK4, MECP2, TAF9, GATAD2B, SPEN, WDR5, ATXN7L3, SATB1, ELP2, PHF8, EXOSC7, HUWE1, BACC1, HASPIN, PARP1, CXXC1, ING1, MTA2, USP17L2, SAP30L, HDAC7, PBRM1, USP36, HMGB1, HAT1, ZMYND8, SMARCA5, GATAD1, SUPT7L, OGA, PRPF31, USP21, MLLT6, NAA60, CHEK1, FOXP3, SF3B3, TLK1, LAS1L, EPC2, PRR14, NCOA6, HMG20B, TAF1, CECR2, TRIM33, YY1, SP100, TAF4, SFPQ, HR, PSIP1, CHD8, POGZ, CENPC, EXOSC5, ATXN7, DDX21, ARID2, BRD4, PHF21A, TSSK6, ELP5, TFDP1, EP400, YWHAB, KDM6A, APOBEC3H, CDC73, EXOSC6, HLTF, PCGF1, ZMYM2, CDK1, SETD2, CARM1, NFRKB, USP49, ATF2, CBX7, UBR2, RB1, PRKCB, MBD5, ASXL1, KANSL2, UBE2D1, H3-3A, RAD54B, SMYD4, NFYB, IKZF1, EPC1, INO80, PRMT8, CDY2A, BAP1, EZH2, HLCS, SMARCAL1, SMYD1, PRMT1, USP7, CBX1, BAHD1, NCOA2, CDYL2, MRGBP, VRK1, NUCLEOLIN, PRDM14, SIRT1, KMT2C, MBD6, HMGN1, DAPK3, AICDA, H3-3B, PRDM8, ASH1L, KAT5, ARID4B, BAZ2B, ACTB, SUPT6H, CHD1L, PRMT6, DR1, TET1, PPP2CA, IKZF3, NFYC, KMT5C, MBD3, PRDM12, SAP25, EXOSC9, OGT, RIOX2, MACROH2A1, PRKAB2, CHAF1A, TDRD7, MYSM1, HDGF, BRD2, TEX10, BRWD3, PCGF5, RAD54L2, DND1, CBX2, TLK2, LEO1, EHMT2, CDK17, SHPRH, SENP1, DAXX, DPF3, SETD1A, TRIM24, AURKC, NAP1L4, INO80D, CIRSR, GADD45A, UBE2B, MBD2, TNP2, CBX3, SUV39H1, SETD5, PPP4C, DNMT3L, EYA4, PCNA, DMAP1, SIRT6, CDY1, SRSF3, SMARCE1, DPF1, APOBEC2, USP3, PPP4R3B, RIOX1, IDH2, TDRD3, BRPF1, BCORL1, DNTTIP2, EXOSC1, ABRAXAS2, EID2B, RMI1, NOC2L, KDM5C, PRDM16, NCOA1, APOBEC3C, JMJD6, ZNF687, LBR, USP11, SYNCRIP, PADI4, DTX3L, BRMS1L, VDR, PHC1, NPM1, CHTOP, ANP32A, PRKAB1, PHF13, ZNF217, MOV10, GADD45B, SFMBT2, MYO1C, UIMC1, DPF2, TRIM16, RAG2, RCC1, CHD4, APOBEC3D, ERCC6, SIN3A, KAT6B, UBE2H, L3MBTL4, DNMT3B, UTY, KMT5A, NEK6, SMYD3, E2F6, SKP1, H2AX, PRMT9, HMGN4, TOP2A, SETMAR, HDGFL2, EXOSC3, TADA3, NAP1L1, EZH1, HCFC1, SETDB2, APOBEC3G, WDR82, CBX5, TAF2, H2AZ1, KDM5D, HDAC6, CDYL, FBRS, NPAS2, NCOR2, PKN1, SGF29, APOBEC3B, KMT2D, SMARCA4, KAT14, ZNF532, CBX4, PADI2, KDM2B, UBE2D3, SNAI2, PRKCA, TEAD4, HJURP, SETD7, SUZ12, JMJD1C, NASP, CDY1B, EYA1, ATN1, CDK9, HDAC1, TAF12, YWHAZ, NPM2, L3MBTL3, SCML4, ATR, PRMT7, TLE4, KAT8, MAZ, RLIM, USP22, GFI1, BRD7, TET3, PAGR1, SP1, SUPT16H, CENPA, TDRKH, CUL3, CTCFL, TP53, ZHX1, PHF20, APOBEC1, SMARCD3, RUVBL2, PHC3, GFI1B, CSNK2A1, HDAC2, MST1, HDAC4, EXOSC2, ADNP, UBE2N, RARA, UBR5, PAXIP1, ING4, HP1BP3, CUL2, PHF10, NAT10, HIRIP3, ZNF711, TLE1, ACTL6A, SFMBT1, TAF10, MLLT1, CHRAC1, EID1, PDP1, BRD3, SMYD2, L3MBTL1, MAX, CBX8, SMARCD1, KAT6A, MSL1, BRD8, BRCA2, BRWD1, PADI3, DNMT1, PARP3, ZGPAT, MTA1, HDAC10, BABAM2, KDM4C, JADE3, TAF6, MASTL, USP12, MBD4, USP44, RNF40, KDM7A, BANP, CHD7, PRDM1, MAP3K7, SMARCA2, KDM5B, PHF14, TAF5L, TAF9B, AURKB, EID2, PWWP3A, TET2, BMI1, JADE2, PAK2, VPS72, HINFP, TFPT, TYW5, HDAC9, CRB2, ZFP57, KDM4B, ATAD2B, DNMT3A, PRDM6, PHC2, ERG, PPP4R3A, BPTF, PRDM11, NEK9, ERBB4, ASF1B, TBL1XR1, TADA1, EMSY, BRD1, PPARGC1A, IDH1, EHMT1, MSH6, CHUK, SMARCC2, UBR7, RAI1, SAP130, ING3, HDAC5, SETD6, APEX1, KMT2B, ZBTB16, BAZ2A, USP46, PRKAG3, SETD3, MORF4L2, RNF20, PRKAA2, ATM, KAT2A, L3MBTL2, TTK, CDK5, TAF8, GATAD2A, WSB2, RCOR1, TP53BP1, BRDT, SAP30, RBBP5, NSD3, PRKDC, PRKAG2, SATB2, JDP2, RING1, CDK3, ACTR5, KDM1B, CDC6, RPS6KA4, TRIM27, SMARCAD1, UHRF2, ARID1A, UCHL5, PRDM13, BARD1, HDAC3, KDM8, TRIM28, EED, YAF2, USP15, ASH2L, SRCAP, MSL3, BRCC3, LRWD1, ACTR8, EP300, BRPF3, UBN1, NCOR1, RYBP, HMGN2, PRKAA1, PARG, TADA2A, ENY2, HMG20A, PHF19, DDX50, FBL, PHF2, BRMS1, ZNF541, PRDM5, RPS6KA5, DPY30, APOBEC3A, KEAP1, KANSL3, ZCWPW1, KDM4D, NSD1, SPOP, BABAM1, RNF168, CIT, RNF8, SF3B1, TONSL, DDB2, KDM3B, JADE1, PKM, SSRP1, ZNHIT1, CLOCK, SUDS3, TNP1, APBB1, ELP6, SUPT3H, KDM2A, ZBTB7C, GADD45G, SCMH1, AEBP2, CHAF1B, RUVBL1, MTF2, PELP1, CBX6, ELP3, MBTD1, CLNS1A, HELLS, YWHAE, NBN, TAF7, SAFB, ING2, POLE3, SMARCB1, SIN3B, FOXP2, TAF5, DZIP3, BUB1, RBX1, RAD51, RAG1, CTBP1, ATRX, MDC1, ZMYND11, WDR77, PRKCD, TAF3, ASXL3, YEATS4, CHD1, KDM6B, YEATS2, MEAF6, TAFAZZIN, MORF4L1, TAF6L, CDK7, PBK, CREBBP, KAT2B, ALKBH1, ELP1, EXOSC4, ZBTB33, AR, UBE2T, UHRF1, ZRANB3, KDM4A, SUV39H2, HDAC8, SAP18, RSF1, RNF2, AIRE, SETD1B, ATAD2, DNAJC1, TRRAP, CUL5, ANP32B, CTCF, PARP2, SCML2, JAK2, MBD1, BCOR, SMARCA1, KDM4E, SIRT7, CHD3, PIWIL4, SMARCD2, PADI1, PCGF2, PPM1G, HCFC2, CHD5, FOXA1, NCOA3, MGA, PRDM7, AURKA, FOXP1, EYA2, ABRAXAS1, INO80B, ANP32E, HSPA1A, APOBEC3F, GSE1, BMAL1, ZMYM3, CHD6, PCGF3, HMGN3, NSL1, RBBP7, JARID2, MBIP, ELP4, RRP8, HSPA1B, GLYR1, WAC, FOXO1, INO80E, PRKAG1, KMT2A, UBE2E1, SS18L1, BAZ1A, SMARCC1, PHF20L1, MLLT10, INO80C, PRMT2, MSL2, UBE2A, FOXP4, TLE2, PCGF6, RBBP4, ATF7IP, PRMT5, SLF1, ARID1B, NAP1L2, KAT7, BAZ1B, SET, ZNF516, HIRA, MYBBP1A, CUL1, ZNF592, PRDM2, KDM3A, TDG, KDM5A, RAD54L, KMT2E, SP140, SENP3, PHF1, PPP4R2, DEK, NSD2, KANSL1, CTBP2, DOT1L, CUL4B, KMT5B, ASF1A, MEN1, PRDM4, TOP2B, CUL4A, PHIP, TADA2B, BRD9, ING5, TEAD1, ACTL6B, HMGN5, ARRB1, TEAD2, YAP1, MAPKAPK3, GTF3C4, DDB1, TEAD3, BRCA1, PRDM9, CHD2, REST, CDY2B, KDM1A, RPS6KA3, A1CF, GTF2I, USP16, ZZZ3, MCRS1
Column: NIHMS2132738-supplement-2.xlsx-Supplemental-Table1_Epigenetic-Ensembl_ID

Genes (565): JADE1, PSIP1, USP12, TBL1XR1, CHD5, APOBEC3C, PARP3, CREBBP, L3MBTL1, SETD6, PARP2, PDP1, SATB2, ZNF711, MTA2, KDM5B, HMGN5, PRKCA, PHF2, SCML4, DNAJC2, SMARCAD1, FOXP1, TEAD3, PRDM9, CDYL, HLTF, SETD5, GFI1, AICDA, PKN1, PRMT8, SCML2, BRCA2, SMARCC1, UBE2E1, TRIM28, ZNF217, CDK17, ANP32A, PRDM4, TRIM27, DOT1L, NCOR2, PRKCB, TP53BP1, PARG, UBR5, POLE3, KDM1A, AIRE, H3-3A, RAD54L, MEN1, ING5, SMARCAL1, SUPT3H, ZBTB33, HASPIN, CHD8, ATF7IP, HMGN3, FOXP4, MAPKAPK3, SMARCC2, CHUK, PCGF3, SUV39H1, HR, KDM6B, UBE2A, DNMT3B, UBN1, DNMT3A, TAF5L, CBX6, SAFB, ATF2, IDH2, ING2, BRD1, PIWIL4, UBR7, UBE2D1, MECP2, ATXN7L3, SAP25, BRWD3, PRDM5, H2AZ1, AEBP2, TLE1, RCOR3, LRWD1, EID2B, PHF12, ATXN7, SENP3, PADI3, PRDM16, TLE4, NPAS2, SMYD1, MSL2, PHF19, SP1, TET2, RARA, NAA60, JAK2, CHD1, HDAC1, HDAC4, KDM3A, CARM1, DNMT3L, BAZ2B, PCGF2, TDRD3, PRDM8, PCGF6, KEAP1, BRD3, APOBEC3G, PRKAB2, PRR14, NSD3, SP100, NCOA3, PRKAG3, KAT6A, ACTR5, RAD54B, ATN1, BAZ2A, RB1, APOBEC3A, ARID4A, GLYR1, SETDB2, TOP2B, NBN, EID1, RPS6KA5, KDM4C, PHF13, ZNF687, HDAC2, ZNF541, NAP1L2, HMGN1, SETMAR, PHF20, ZNF516, A1CF, ELP1, APOBEC3D, EZH2, CBX8, MLLT10, GSE1, JADE3, ZMYND8, ALKBH1, TAF4, NSD2, FOXO1, CRB2, KDM4A, HDAC7, SYNCRIP, TET3, USP15, CUL4A, SMYD3, NCOA6, MYO1C, SMARCD3, ARID1A, TLK1, TSSK6, PRKAA1, AURKC, KMT2B, ANP32B, PRDM14, ZRANB3, SGF29, UIMC1, DAXX, TEAD4, ZZZ3, HMG20A, MSH6, PHC2, ASH1L, HIF1AN, TADA3, SETD2, MACROH2A1, SNAI2, JARID2, HDGFL2, ING4, KDM5A, VDR, ABRAXAS1, HDAC8, ASXL3, HMG20B, BAHD1, ATAD2B, EYA4, HCFC2, APOBEC3B, MPHOSPH8, GFI1B, EYA1, ATM, PADI2, MLLT6, SPOP, PPP4R3B, SMYD2, PBRM1, DTX3L, UBR2, KMT2E, ZHX1, CDK3, CUL5, PHIP, RLIM, BRPF1, NPM2, PHC3, TET1, MOV10, PAK2, PRDM7, ZMYM2, SIN3B, HLCS, MLLT1, SP140, CTBP2, CTCFL, ING1, CDY1B, HDAC11, DPF2, FOXA1, SETDB1, SPEN, WSB2, TDG, KMT2A, PRKAG2, INO80D, PAXIP1, MAP3K7, SUZ12, NCOR1, USP21, DEK, YAP1, UTY, DND1, SETD1B, SAP30, SET, DDX50, HDGF, SETD7, RING1, MBIP, EMSY, ZBTB16, SLF1, MDC1, PRDM11, CBX5, EHMT1, KDM5D, TFPT, IDH1, KAT6B, APOBEC3F, ERBB4, CTBP1, EID2, KDM6A, RIOX1, BCOR, H3-3B, DNAJC1, KMT5A, TDRD7, PRMT9, TAF9B, MBTD1, JMJD1C, FOXP2, ZGPAT, BRWD1, SIRT7, FBRS, USP11, HDAC5, NAP1L4, MBD2, PRDM13, HDAC9, EED, CHD9, PRKAB1, L3MBTL3, RPS6KA4, L3MBTL2, NCOA1, KDM4B, ING3, TNP2, EYA2, TP53, MSL3, SFMBT1, CBX3, EP300, JMJD6, MGA, UBE2T, CHD7, ARRB1, YAF2, IKZF1, SMARCA4, SMARCA1, LBR, SFMBT2, PRKAA2, EYA3, MYSM1, DPF3, TAF9, TADA2B, VRK1, JDP2, BRCA1, HAT1, JADE2, PRKDC, USP49, ASXL1, MAZ, BRMS1, INO80E, AR, TRIM16, SENP1, BABAM2, SAP30L, SETD3, RBBP7, PHF10, MBD3, SHPRH, MBD6, PRDM12, USP44, KDM4D, PRMT2, ARID4B, BRMS1L, USP3, TEAD1, TEAD2, GATAD2A, RAG1, PRKCD, KMT5C, TAF6L, DAPK3, PHF20L1, BMAL1, ABRAXAS2, APEX1, WAC, DZIP3, ARID1B, TLE2, MORF4L1, RCOR1, TRIM24, NCOA2, CDY2A, PCGF5, GADD45A, ASF1A, NIPBL, HELLS, OGA, CDYL2, GATAD1, PPM1G, ZNF592, TDRKH, HSPA1A, ZNHIT1, ZNF532, APOBEC1, ACTL6B, SATB1, SIRT6, RRP8, SCMH1, PRMT7, MORF4L2, UBE2B, CUL4B, RYBP, GTF2I, PHF1, CHD3, MTA1, PRDM2, APOBEC3H, IKZF3, KMT5B, ZMYND11, HP1BP3, PPP4R3A, TYW5, CHD1L, CHTOP, CBX7, ERG, ACTR3B, CLOCK, KAT2A, PADI1, CSNK2A1, CBX2, EPC1, APOBEC2, CDK5, BRD7, NEK6, CBX4, SMARCD1, KMT2C, PBK, PRMT6, ANP32E, KAT7, GADD45B, LEO1, GADD45G, SMARCA2, MACROH2A2, BRCC3, USP16, FBRSL1, USP46, TAF1L, TNP1, NAP1L1, RNF168, RAI1, HIRIP3, USP17L2, ERCC6, CECR2, TRIM33, CHD2, BRD9, CDY1, REST, TAF3, PRDM1, KDM7A, SMARCD2, APBB1, RNF2, BRD2, SIRT1, ARID2, BCORL1, BABAM1, RPS6KA3, BAZ1A, PCGF1, GATAD2B, ZFP57, KDM2B, KDM5C, HDAC10, HDAC6, FOXP3, SUV39H2, TADA1, PRKAG1, KDM1B, RSF1, UBE2H, PADI4, BRPF3, PRDM6, SIRT2, ATRX, MTF2, RIOX2, ASXL2, HSPA1B, USP22, PHF21A, ASF1B, MSL1, MBD1, MBD5, ZMYM3, MTA3, UHRF2, L3MBTL4, HMGN4, YWHAB, DPF1, KDM4E, CXXC1, H2AX, BMI1, BAP1, SMYD4, DDB2, KAT2B, BAZ1B, ZBTB7C, PHF14, CHD6, CDY2B, NEK9, RAG2, ATAD2, PHC1, RAD54L2, PHF8, EPC2, INO80C, KDM3B, PARP1, ADNP, EZH1, ASH2L, ZCWPW1, SUPT7L, BRDT, UHRF1, PAGR1, NSD1, CHRAC1, KMT2D, PPARGC1A, SS18L1, STK4, MBD4
Column: NIHMS2132738-supplement-3.xlsx-Supplemental-Table2_ranks-id

Paper: PMC12829923
